Paper: PMC13657863
Gene lists read by software from the paper's tables and supplementary files (Rummagene). Names were converted to human gene symbols, whatever the organism studied; row order is not kept.

Column: v1.xml-Table_2-Gene
Genes (18): ERBB4 RB1 STK11 NOTCH1 PDGFRA ALK APC KDR NF1 NTRK3 ERBB2 BRAF CDKN2A KRAS ROS1 MET CDK4 EGFR

Column: tlcr-15-9-271-supplementary.pdf-0-ALK
Genes (13): IDH1 STK11 MET CYP2D6 BRCA1 PTEN FGFR1 AR NTRK2 ERBB4 CDK6 NF1 KDR

Column: tlcr-15-9-271-supplementary.pdf-0-BRAF
Genes (13): ESR1 DPYD ARAF RET IDH2 NTRK3 NOTCH1 CDKN2A TOP2A FGFR2 BRCA2 KIT RAF1

Column: tlcr-15-9-271-supplementary.pdf-0-EGFR
Genes (13): CTNNB1 TP53 PDGFRA FGF19 UGT1A1 MAP2K1 CCND1 FGFR3 RB1 NRAS IGF1R ROS1 ATM

Column: tlcr-15-9-271-supplementary.pdf-0-ERBB2
Genes (12): FGF3 AKT1 AXL MTOR PIK3CA NRG1 TSC1 DDR2 JAK1 SMAD4 CD74 FLT3

Column: tlcr-15-9-271-supplementary.pdf-0-KRAS
Genes (12): JAK2 BCL2L11 PTCH1 TSC2 ERBB3 HRAS APC MYC FGF4 CDK4 SMO NTRK1

Column: tlcr-15-9-271-supplementary.pdf-3-Gene
Genes (13): BRAF FGF19 CDK6 NTRK3 PDGFRB RAF1 KDR KRAS CCND1 CTNNB1 IGF1R FGF4 ARAF

Column: tlcr-15-9-271-supplementary.pdf-4-ERBB3
Genes (15): BRCA2 SMO AR MTOR ERBB2 KIT NTRK1 JAK2 CDK4 FLT3 ATM FGFR1 FGFR3 FGF3 PIK3CA

Column: tlcr-15-9-271-supplementary.pdf-5-NF1
Genes (16): NTRK2 SMAD4 HRAS RET AXL IDH1 TP53 AKT1 EGFR BRCA1 IDH2 MET PTEN ERBB4 PTCH1 NRAS

Column: tlcr-15-9-271-supplementary.pdf-6-APC
Genes (11): TSC2 DDR2 ALK JAK1 TOP2A FGFR2 MYC STK11 ROS1 TSC1 RB1
